Source: Rummagene, which extracts columns of genes from supplementary tables. Genes are given as human symbols even where the study used another organism, and not in the table's order.

Genes (9): ESR1, ESR2, ESRRB, ESRRG, GPER1, NCOA7, PHB2, PPARGC1B, SULT1E1
Column: 41598_2021_Article_86628.nxml--Human_gene
Caption: the published sequences of nine eukaryotic 17β-estradiol binding proteins identified in previous studies (Table **2**)  List and references of the nine eukaryotic 17β-estradiol binding proteins tested for potential homology to Lactobacillus crispatus CIP104459 proteinsESR1ESRRBGPER1ESRRGESR2PHB2NCOA7SULT1E1PPARGC1B

Paper: PMC8010061
